Gene lists read by software from the paper's tables and supplementary files (Rummagene). Names were converted to human gene symbols, whatever the organism studied; row order is not kept.

Genes (1532): FLOT1, FANCM, CASP7, PDE4DIP, ATM, DUT, RB1, SFR1, GTF2I, MACROD1, TWF1, RINT1, MCM2, TFDP2, MEIOB, PTTG2, HINFP, SLC31A2, HNRNPD, GINS2, NUPR1, CRHBP, COL17A1, SESN2, NFIC, BCL2L12, KDM2A, PSMA3, RBM6, LRBA, RFC3, RUVBL1, PAGR1, ENPP5, CDK5, RECQL, ERCC4, CARM1, RUVBL2, USP45, HEXB, SLX4, SLX1B, SPATA18, PSMC4, PRKACA, PAFAH1B3, POLE, DTX3L, YJU2, RPA3, LOX, DEK, ANKLE1, UNG, PTMS, IL10RB, GTF2F2, TOPBP1, USP51, RNF111, KIF14, PSMD1, TP53BP1, RCHY1, INIP, PRKD2, MAD2L1, BAZ1B, KDM1A, PSMC6, PSEN1, TRIP13, EML4, CREB1, POLN, RAP2A, CDKN2AIP, PFN1, ELOC, RHOD, PRIM2, TMEM161A, CCL2, CNOT6, QPCT, CBX2, NUP133, KCNK1, ARID3A, BACH1, MEN1, NEK11, TOP3A, CNOT4, SMUG1, KAT7, ALDH3B2, TNFRSF10B, GYPB, BAD, FANCB, ST6GALNAC2, ARPC1B, LRRFIP2, ORC6, CYP39A1, NUP93, MCM5, UBE2V1, ALKBH2, FBXO31, PPP5C, RAD9B, MRPS9, RAE1, COPS6, EPC2, PHC3, HLA-DQA1, SUMO1, SMC1A, FGF2, LEF1, EFNB3, HSPB8, CDK1, SNAI1, PIK3C2G, PSMD12, PCDH1, PDGFRL, CENPE, UBA52, ERCC2, MCM9, HSF1, PCGF2, RGCC, FBLN1, VDAC3, SUMO3, METTL3, SHC1, CD209, CCNL2, POLD4, WNT10A, CRYAB, TPT1, NUP54, INO80C, C3AR1, PIK3R3, GTF2E2, HIBADH, EIF2S1, ALKBH3, FBXO6, COPS5, UBE2I, NUP58, PSMD8, CBX5, CCNB2, MOK, CDC14B, REV3L, PHLDA1, FADS1, SP3, UBB, THOC1, BARD1, WNT6, RPL7A, EGFR, CCAR2, UBE2T, WNT1, RPL26, IFI16, RAD51, GPD2, MSH6, SPIRE2, KPNA2, BRCA1, PHF3, ARID2, BOK, RHOBTB3, PARP3, CXCL8, MUTYH, PPP2R1A, RHNO1, UBQLN4, MYT1, XAB2, CHEK2, PRELP, MGME1, TCEA2, MORF4L1, ASH2L, APBA3, INO80E, PHF21A, BOD1L1, CD28, PPA1, CIRSR, CASP8, PDCD5, APTX, PCLAF, SSR3, CEP164, NFKB2, ELL, POLM, PSMD5, KMT5A, USP43, MGMT, TNFRSF1B, SPRED1, NFIB, ADAMTS3, MMS22L, MTOR, HELZ, PRKAB2, NRP2, BRCC3, HELB, ARPC4, DDX1, SKP2, NET1, FAAP100, OARD1, RAD18, MCMDC2, MOAP1, NSD2, FASLG, RAD51AP2, CDC20B, HERC2, LCN2, MAPT, PRKDC, RAB11B, PTPRK, KDM4D, CEBPB, EIF5A, PSMD11, UBE2L6, RBL1, SUPT16H, SAA1, CCNG2, SERPINB2, ITPKB, ZRANB3, ZSWIM7, APLF, SHLD2, NDRG1, SLX1A, KMT5C, POM121, PSMA8, SMC1B, FEM1B, MCM8, PRKCG, ARPC3, GCLC, PSMB7, MCM10, PYCARD, CCL4, RPAIN, PPP2CA, RING1, RAD23B, STK11, SUPT5H, PDHA1, SET, RRM1, CBS, ERCC1, BCL2L2, PSMB11, TFPI2, TLE1, XRCC4, SSBP1, NUP153, HBEGF, PPP2R1B, XRCC2, BAX, HMCES, UGCG, RNF8, CNOT3, USP47, FBXO5, CCL28, PSMA7, PSMB8, NUP205, HGF, CETN2, DMAP1, OGG1, UBE2E2, PIDD1, TNIP1, NT5M, RADX, CACNA1I, CDK3, MET, NFRKB, APAF1, GTF2H2C, CLOCK, TAF1C, INO80, MT1X, COP1, HMGB1, SUPT4H1, SEMA7A, CD44, ZBTB4, TONSL, NFIA, MIF, PLAGL1, SYF2, ORC1, CLEC4M, ENDOU, TIGAR, DAXX, BLM, NHEJ1, LDHC, TLK2, DNA2, XRCC1, SKIL, PHF1, STXBP4, PRPF19, PARK7, STUB1, WRAP53, SPDYA, SLF2, HNRNPK, SLC6A1, STAG2, USP1, TRIM25, MCRS1, RTEL1, ERCC3, CDC7, SHISA5, CCNB1, EYA4, PSMC2, MARK3, IKBKG, GTF2H1, PLD6, VAV3, GALNT2, ZNF365, RCOR1, TFPT, ASMTL, ELL3, FH, SCMH1, NCOR1, CTBP1, OPRK1, CAB39, PMS1, ATXN3, IRF2, SPO11, MBD3, ATP5MJ, CTDP1, DONSON, ORC5, UIMC1, CCND3, RBM14, ZBTB38, TDP1, MDC1, SP100, NUP160, WDR76, NABP2, JUN, PARP10, IGFBP1, PSMC3, INO80B, TIE1, SLC30A5, ELOA, ERCC6L2, DUSP5, RHOA, PSMD4, POLA2, FANCC, CDKN2D, CDK7, ACHE, POLR2L, ENDOV, PPP2R5C, RAB9A, TXNRD2, ACKR3, COPS7A, NSMCE4A, SOX4, ADAM12, G6PC1, MYC, PSMB9, TPR, CDCA5, PPP1R10, IER3, VCAM1, PRKCD, HLA-DQB1, FXR2, IL16, GLRX, SLF1, PIAS1, UBE2W, OTUB2, MLH1, HIC1, TERF2, BDH2, GGN, MASTL, PRMT6, TDG, PSMB3, RMI2, CDC34, CYBRD1, MAGEF1, HSD17B10, PRKAB1, ERCC8, DCLRE1B, ACTN4, MITF, CCNE1, CDIP1, FOXO4, RAB2A, PLK5, DCLRE1C, MYBBP1A, ORC3, WNT3A, PSMD3, MC1R, RAB6A, TRRAP, RPS6KA6, E2F4, MAPKAPK2, MEF2C, POLR2A, RPS6KB1, POLR2H, UVSSA, COPS4, PHC1, PIK3R2, VASP, NACC2, IRS1, SNW1, CLSPN, INTS7, C1QTNF6, APBB1, NEK4, PPOX, LIG3, MBD2, EXD2, CYBB, ATP7A, CRY2, ING2, SEMA3B, ASCC3, TCF7L1, CD8A, MPLKIP, SNAI2, ACTL6A, NUP107, NELFCD, MECOM, BAK1, MRPS11, PALB2, CNOT6L, RBBP5, EGLN3, EPHA1, CDKN1A, CEP63, CCNA2, EYA1, INTS3, GTF2H4, ZNF507, YWHAQ, MCM4, PIK3C3, PSMB4, CDC25B, ZBTB1, MUC1, ALKBH7, PSMD6, CCND1, RBBP8, PIK3R5, RPS27L, ERCC6, HOXD9, PSMB2, ALKBH8, GIGYF2, FANCL, XRCC6, FOLH1, PIERCE1, NUP214, PMS2, HUWE1, NEDD4, GTF2F1, OAZ1, WRN, ARF1, MYO6, SOS1, CDKN1B, TBCA, CNKSR1, TLK1, DIS3, WAS, NKX3-1, TOP1, CSF2RB, RBP4, PIAS3, MAPK9, BBC3, DDB2, ARPC5, RPA4, KRAS, FANCI, CKS2, POLK, EIF4E, IFNGR1, PCNA, RANBP2, MAP3K20, GML, ESD, WNT4, COG6, RAD21, HMGA2, HMOX1, WDR33, ATP6V0A1, MAP3K1, ACTR8, UBE2U, VCP, RNASEH2B, MAPK12, CUL5, GADD45A, MPP3, RPA1, ANXA1, DDIAS, ARPC2, CFAP410, POLG, MAEL, BCL2L10, CNOT12, ATRIP, HSF2, USP10, PSMB5, SMCHD1, KMT5B, RFC2, SERPINB6, TMX1, FXR1, NUDT16, DDX18, DDX5, COPB2, CDKN2A, BTG3, SESN1, MLKL, PTGER4, NFATC2, TRIP12, DDX11, UBE2D3, HUS1, PSMD10, APEX1, CD69, NFYB, REV1, ANKRD1, RAD17, ELF4, PPP1R12C, ANKRD11, SIRT4, HDAC10, RPA2, ATF2, MSH2, CNOT2, IGFBP3, LDHD, CTLA4, INO80D, TERF1, ACER2, HDAC7, PRDX4, POLR2E, WDHD1, PTTG1IP, GINS4, BTG2, MRPS35, SLCO2A1, HMGA1, RAC3, AQR, IL1R1, ABRAXAS1, CINP, SCP2, RIT2, GLRX2, POLL, USP9X, LIPC, APEX2, STK33, GSK3B, LCP2, CUL4B, WNT2, PIK3R4, ATP5ME, RAD51D, TP63, PHLDA3, XIAP, WAC, AP5S1, UBE2L3, TOPORS, MORC2, PIK3CB, LDLR, CASP2, APPBP2, CEBPG, CCND2, NELFE, BCL2L11, POLA1, MCM7, EIF4A1, ALDH8A1, RNF169, TFIP11, AKT2, SPRED3, FAAP20, CIDEB, AGPAT1, CDC45, ENTPD1, CCNE2, NPM1, TAF9, FAAP24, CCNA1, GNL1, CSNK1D, PRKCB, CHD1L, COPS2, FUT4, CETN3, PCBP4, SETD2, SPRTN, CHRAC1, RNF138, PIK3C2B, PDE3A, E2F7, RBM24, STAT5B, ADH6, CYREN, TRIM28, SHPRH, POLR2D, FZR1, BRD4, CHD2, PWWP3A, CENPS, EEPD1, MUS81, NSMCE2, POFUT1, IL18R1, RBM5, TEX12, EYA3, PRIMPOL, PYHIN1, PRMT1, SLC35B1, LCK, MSH3, PSMD14, RPS27A, RAD51B, BCLAF1, PARP9, POLR2F, SLC9A6, MGAT2, RBBP4, TANK, PRRX1, CBX4, POLD3, WNT5B, XRCC5, MAD1L1, EPHA2, RAD54B, PLK3, AXIN2, TP53AIP1, RNF168, PSMB6, ATRX, FNIP2, REXO4, RPS3, PSG1, ACTR5, CLU, WDR4, PDCD2, DDB1, MSX2, CAT, CTNNB1, UBE2B, GMNN, PSMA2, HPCA, ERCC5, FMO4, CNOT8, CD74, SWI5, PIK3CG, PRDM9, CXCL12, DCPH1, MSH5, STAT1, NAP1L1, CCNT2, LYN, RRM2, TSPYL2, SOD1, PSG2, MINK1, ALKBH1, MCM6, SCD, EXO5, PGR, PSMD7, CDK2AP1, AP5Z1, FANCE, PML, GNPNAT1, NUAK1, PSME1, CCDC13, MAP2K6, SMC4, EIF3L, ZFYVE26, DSCAM, RRM2B, LRP1, YWHAG, CREBBP, RAC2, PSMA1, RAD51C, WEE1, FANCD2, IMMP2L, EVI2A, XPC, TNFRSF1A, FAN1, MACROD2, RDM1, ITGB5, SFN, PSMB10, NDEL1, FOXM1, POLB, SMG1, RBX1, FANCF, POLR2J, MAD2L2, HMGN1, DOCK2, FOS, BCL2, GTF2H5, HNMT, TICRR, HRAS, GADD45B, CXADR, INSL4, PNKP, MAPK3, PLA2R1, CYB5A, PIK3CD, MNDA, NUDT15, PSMD9, NUCKS1, XRCC3, PIAS2, PPP2CB, ZBTB40, FBH1, MAPK10, PHF20, GSTA2, RFC5, SEC13, KIFC1, ADAM11, NUP62, DTL, HIPK1, ACE, DYRK2, EME1, TYMP, MMS19, MRNIP, TENT4A, SETMAR, NFIX, NIPBL, BNIP3L, NUP210, MCL1, TEP1, TTC5, CRY1, CDC14C, RAD21L1, WNT11, EP300, MPG, SPRED2, EXO1, MLH3, DOT1L, CASP9, NGF, NUP188, UBE2D2, MAPK14, INSR, SUOX, SIRT5, APC, FOSL1, CNOT11, PIAS4, SPATA22, UBA7, MNAT1, GM2A, POLI, NUP37, PSMD13, FOXO1, NNMT, NUP155, PMAIP1, ATF7, FIGNL2, DVL1, CNTD1, RBM3, GOLGA4, BIK, NDUFB6, NDC1, SSRP1, DDIT3, ABCC1, IL11RA, NONO, NSMCE3, ELOA2, NPLOC4, SMC2, PPP2R5E, N4BP2, UBA6, BCL6, RABGGTB, TCF7L2, CRIP1, PIK3CA, TRAF6, GEN1, TP53I11, FBLN2, CHRNA4, CCNB3, BRIP1, WNT7B, NELFB, VIM, INPP1, SNX8, MSH4, CCNG1, MDM2, BRAT1, HIPK2, TIPRL, DYRK1A, TNF, NOP53, SAMHD1, RAD23A, BAG6, PRG2, EPS8L1, MRPS26, REC8, CENPF, CTBP2, DVL2, PPP2R3B, MBD5, PARPBP, CD36, STAT3, SGK1, MTA1, POT1, POLDIP2, POLQ, PCSK5, ABL1, POLR2G, TOM1L2, RUFY3, PSMB1, POLG2, TREX1, CTCF, SLFN11, NUP43, PAK1, PSMF1, SPIRE1, FUS, ZNF830, PPIE, CIB2, BCL3, TAOK3, PDK1, RHOB, PTGFRN, MCTS1, FOXP1, UCHL5, CALU, SKAP1, LAMTOR5, CGAS, AKAP12, KRT13, WNT7A, UBR5, RIN2, EREG, FGFR4, SETD7, MAP3K4, NUDT1, ADSL, CHRNA7, CXCR6, ALKBH5, RAD51AP1, GTF2H3, SP140, PTEN, RECQL4, KDM4B, SMC3, TP53, CYP51A1, RAD52, HELQ, BRSK1, AKT3, MAPK8, HTRA2, IFI27, PLAU, PIK3C2A, CCNK, GADD45G, NEIL1, POLRMT, TFDP1, CDK4, TOP2B, RAC1, AXIN1, C14orf39, PHC2, NRAS, NUDT3, COL3A1, UHRF1, FEN1, HMGB2, BABAM1, RIF1, RAD1, CCL13, RBL2, DNAJA1, CNN1, LIG1, BEX3, CYCS, SMC6, SUMO2, FMN2, ORC4, TOP3B, AP3B2, TRIM32, AP1G1, NUP98, RAD54L, NMT1, IKBKE, MT1H, MYB, PARP2, CIB1, PPP1R14A, IFNGR2, HUS1B, NUP35, SWSAP1, POLR2B, CASP6, TP53I3, CDK5RAP3, PARP1, CXCR4, POLR2K, TFDP3, PSME4, BLK, DCLRE1A, TRIAP1, FBXO45, TP73, CBX8, DYRK3, MAPK15, RFC1, IRF3, RNF2, BID, ITGB8, TAOK2, MARF1, OTUB1, ID1, WNT2B, TPM1, BIRC5, CRADD, PRSS23, AUNIP, BMI1, BRCA2, SIAH1, BAP1, FANCG, PTTG1, UBE2V2, KIF22, RBBP6, CDC6, WNT5A, UFL1, TDP2, ACTB, TAF10, ARNT2, USP7, TFAM, POLE4, CDC5L, NRK, MYO5B, SYNC, DHX9, CBX3, CEPT1, HCLS1, POLE2, PTPN11, PSMA5, DMC1, PBX1, CUL4A, WNT10B, CENPX, PSMA6, BCL2L1, CHAF1B, DNALI1, AURKA, CDC25A, ING4, RNF4, RFWD3, CSDE1, STAG1, KLHL15, CCNH, RAD9A, CXCL2, COMMD1, SPIDR, SUSD6, PAXX, ACD, UBE2A, COPS3, PTH, YAP1, TIPIN, CDK6, SMARCAD1, FOXN3, EIF2AK4, BABAM2, SIRT1, HNRNPC, NRCAM, ACTR2, AATF, SOD2, CHL1, DNTT, CSNK1A1, ITGAL, ZNF385A, AAAS, TAOK1, NUP85, GTSE1, SMC5, TAF1, TERF2IP, PEA15, ARNT, PSME3, RBM17, CNOT10, FMR1, MBD1, SEM1, TMEM109, ASCC2, TRIM39, PARP4, LIMS1, PPIA, CNOT9, CRABP2, GDF11, SOX9, PLCL1, FAS, CBL, SUV39H1, ALDH9A1, UBR2, PIK3R1, ESCO2, TERT, AHCY, SOS2, PPP1R15A, GRB2, TCEA1, SGPL1, DVL3, POLR2C, ATP23, ASCC1, WDR70, SIRT7, GTF2H2, KRT8, RECQL5, PTPRN2, TLN1, SYCP1, PCK2, NEIL2, FIGNL1, NPAS2, POLD1, ISG15, CNOT7, TOP2A, RNF113A, SMARCAL1, NFATC4, FN1, CSNK1E, NFKB1, FAM168A, SGCB, PTPN18, TNP1, MBD4, CCNT1, RAB7A, TIA1, YY1, POM121C, DBT, SEH1L, PDCD10, TINF2, FGF10, RFC4, CDC42, RAD50, NBN, CNOT1, ZBTB7A, EFNB1, FIGN, WNT3, MYD88, MMP7, DCT, UBC, AKT1, NEIL3, ITIH2, NCOA6, NTHL1, IRF7, SMARCA5, AEN, PSMA4, PSME2, MCM3, NEK1, PRKCA, RAB1B, EGR1, PPP4R2, ROPN1L, SFRP2, ISY1, SETX, CDC25C, CCN2, TFAP4, PURA, CHAF1A, E2F1, REPIN1, SMAD4, POLR2I, JMY, ITGB1, MRE11, ATOX1, IGF1, PAXIP1, TAF9B, SHLD3, AKAP6, GPS1, PPP4C, SERPINE2, USP16, RMI1, S100A11, CHCHD6, TCF7, GOLPH3, ELOB, PDS5B, MSX1, E2F8, WNT16, CDK12, KIN, DDX39B, UBA1, KAT5, PSMC1, EYA2, BCCIP, FTO, ATP6V0B, THOC5, SHLD1, SMYD2, YWHAB, ATMIN, SFPQ, EEF1E1, MICA, TEX15, ATAD5, MAPK1, PIF1, SYK, GBP1, SEMA4D, UFD1, SLC30A9, PSMD2, RPS6KA3, SOX7, TGFB3, PCYT2, FOXO3, ARPC1A, ZDHHC16, PLK1, SLC6A12, HTATSF1, NSMCE1, PPP3CA, NUPR2, CASP3, MCM3AP, SMAD3, IGHMBP2, CCL3, ANKRD39, FRAT1, MORF4L2, PARG, CETN1, ERBB2, POLE3, WDR48, EGF, SEC22A, YWHAE, AVPR1A, CTNND1, COPS8, YWHAH, MDM4, NUP50, MAP3K7, ZMPSTE24, XPA, DDIT4, COPS7B, ACTR3, SLC1A3, ZC3H12A, CD53, PLK2, ASF1A, EID3, LINS1, NELFA, DLX4, NUDT16L1, HPF1, MEIOC, CHRNE, FRZB, CDK9, FBXO4, NABP1, BCL2A1, YWHAZ, SIRT6, LIG4, WRNIP1, POLH, TREX2, RBMS1, ZMAT3, PDS5A, CCNC, ETAA1, UBP1, UPF1, KDM4A, GGA3, ADAMTS1, EMSY, SEC23A, CYP19A1, CTC1, CDK2, DCTPP1, PRLR, PSMC5, CDCA7, BATF, RNASEH2A, DSC2, CHTF18, TIMELESS, PPM1D, FANCA, POLD2, DCTD, CBX1, CDK13, ORC2, TWIST1, USP28, NUP88, UBE2N, ATR, EME2, PTPRCAP, UVRAG, CHEK1
Column: Table_1.xlsx-total_genes-Unnamed_0
Caption: last, 1545 genes related to DNA damage and repair were included in the analysis (**Supplementary Table 1**)  The information of 1545 genes related to DNA damage and repair  Click here for additional data file

Paper: PMC7943631
